Paper: PMC8873204 (part 1 of 4)
Gene lists read by software from the paper's tables and supplementary files (Rummagene). Names were converted to human gene symbols, whatever the organism studied; row order is not kept.

Column: 41467_2022_28569_MOESM9_ESM.xlsx-Supplementary_Table_6-Supplementary_Table_6_Fisher_dream_target_genes
Caption: coinfection, that could prevent quiescence and promote cell proliferation, which is corroborated by increased Ki**6**  Supplementary Data 6
Genes (910): TFDP1, LRR1, OBI1, H2BC21, NIF3L1, PPP3R1, ORC2, EXO1, ESPL1, PHF19, HADH, UBE2T, NCAPG2, CCDC77, MND1, CEP85, RMND1, SNRNP25, FN3KRP, DCLRE1B, ZNF367, H2BC13, PYCR3, BRCA2, CKS2, ODF2, USP39, CTDSPL2, UBE2R2, HAUS4, RIF1, SEC22C, ABHD2, NUP88, POLR3K, HSPD1, HINT3, H2AC25, NUP54, CYP51A1, SRSF1, LCMT2, GART, CAND1, MASTL, FIRRM, G3BP1, GTPBP3, RECQL4, HROB, HAUS5, CEP72, ZNF100, CENPF, NCBP1, KIF2C, LNPK, GPR180, SLC25A36, CASP8AP2, SAP30, TACC3, POLD3, H3C3, C5orf24, FNBP4, GPR137C, GSTCD, USP28, H2BC14, CDKAL1, CDCA8, PCLAF, DNMT1, ZNF207, H3C4, ITGB3BP, MTF2, H2AC7, FOXM1, PARP2, TRAIP, H1-2, PIGK, H2AC12, PDS5B, NUP98, PATL1, PKNOX1, TIMELESS, FAM110A, NUDC, NCAPG, CEP135, MYO19, HAUS7, PRKAA1, FBXO5, DDX11, MSH3, PGP, DDX10, CCDC15, POU2F1, CDCA7, PCNT, CACYBP, LARP7, FANCE, CIP2A, MYBL2, ZNF92, HNRNPA1, STIL, ANAPC1, RTTN, POLD1, CHTF18, LYRM7, UBE2S, EXOSC3, CENPM, TTF1, SPAG5, TNPO3, RRP9, RPIA, NUP50, TMEM18, EHBP1, TCERG1, CNOT1, CDK4, DDX39A, FKBP7, PAFAH1B3, HNRNPR, ARL6IP6, NOLC1, DCP2, ANLN, WEE1, SLC29A1, SRSF3, H4C8, RSRC1, PPAT, LAS1L, EIF3B, DEK, WRAP53, MED30, KIF22, E2F8, FANCA, KIF4A, AEN, ACD, CISD2, NUP155, H3C2, RTKN2, ALMS1, DCAF1, FZR1, ATAD3B, DHFR, SMC3, DTL, HNRNPU, HELLS, CKAP2L, SUV39H1, PBX3, SLC1A4, ZNF530, MPHOSPH9, RPL39L, CEP97, H2AC11, MKI67, GTPBP2, RFWD3, DNMT3B, USP53, PLK1, FIGNL1, ZNF714, AP2B1, MTRFR, CEP55, MEIS2, SLC1A5, POP7, KIF11, RAD9A, PASK, PMAIP1, RPL22L1, TRIP13, SMNDC1, MTHFD1, SMC1A, ASF1B, SNRNP40, NXT1, ARL13B, KIF18B, PHTF2, RBBP4, UCHL5, ATP23, TOE1, DYRK1A, HNRNPA0, SFPQ, PKMYT1, GPATCH4, TTK, CEP78, HASPIN, C9orf40, EXOSC2, H2AC16, ACTL6A, SKA1, FANCD2, MMS22L, FAR1, SUV39H2, TMX1, ARID2, H2AC8, DCK, CNOT9, POLE, STAG1, SLC38A1, PNRC2, ZNF587, PLSCR1, CWF19L1, POLD2, AURKA, MDC1, FANCL, SGO1, STK17B, ERCC6L, HYLS1, H4C3, FAM76B, PIF1, SNRPB, AAAS, CDC45, KHSRP, KMT5A, SMPD4, NUP153, EXOSC8, TEDC2, RAD51C, TK1, MCM3, H3C10, CUL3, HAUS1, RFT1, PLK4, TUBD1, EIF4E, ZNF695, SEC14L1, IFNAR1, LIN9, EBP, H4C5, MIS12, PFAS, LCORL, H2AC14, DIAPH3, AURKB, POLR1F, BCAR3, E2F1, ARHGAP19, KIF23, TUBB, PNN, ARRDC3, FOXRED1, SRSF2, FKBPL, KNL1, BCLAF1, SAXO6, WDR76, NUP93, CNTROB, PCF11, RFC3, GEN1, FANCG, CEP192, H3C15, ZNFX1, H3C13, HJURP, SHCBP1, RAD51, RNPS1, DSN1, BCS1L, CCT5, ZNF85, VRK1, PIGW, TMEM39B, PIGA, ABHD10, HNRNPAB, SLBP, KIF14, PBRM1, KCTD9, NUP160, ANKRA2, DNA2, CCNA2, REEP4, NEIL3, ZNF107, UNG, INCENP, TCF19, CBX5, NUP43, JPT1, ABCE1, RBL1, H1-5, RBM8A, PIMREG, CEP57, ZNF45, INTS7, CCNB2, CWC27, CDC25C, CCNE1, R3HDM1, HS2ST1, TARS1, H1-3, AZIN1, MYBL1, CDC20, ZRANB3, TTI1, SKA3, GNL3, TRIM59, COQ7, HAUS6, ASPM, APOBEC3B, PAICS, RNASEH2B, PSIP1, PSRC1, ESCO2, RUNX1, H4C4, NET1, RDX, CDK5RAP2, THEM4, UBE2D3, MCM7, EZH2, BAZ1B, CCDC150, TOB2, E2F7, SP4, UTP4, TFAP4, ETV5, ZNF680, CHRAC1, SAE1, RPA2, C1orf174, ACACA, CDCA3, CENPK, ZNF267, AFG2A, POLA1, TDP1, RBBP6, RNPC3, GINS3, HMGB1, MIS18A, SPATS2, CASP2, RRM1, CARHSP1, CREBZF, NSD2, MAZ, DARS2, ABCB10, RAD54B, ANP32E, SYNCRIP, SACK1D, MCM10, LSM5, H4C9, MNS1, LIAS, ILF3, RPS6KA5, CLN6, MAT2A, SRSF7, EFHC1, PRIM2, EIF3A, CHEK2, SUPT16H, TOPBP1, DBP, GRPEL2, DCLRE1A, NCAPH, ANKRD17, HNRNPF, SUZ12, H2AC6, DEPDC1, PBK, TRA2B, SF3B3, LBR, GGH, ALG10, ZNF273, UBE2C, SMARCA5, BUB1B, MCM4, H2AC20, RAD1, PGAP2, HNRNPA2B1, MCM8, HIRIP3, GRWD1, H2BC17, PTBP1, POLQ, MUTYH, GINS2, BIRC5, MYADM, RACGAP1, PCNA, IFRD2, TUBG1, TAF1A, RANGAP1, POLA2, LIN54, ARL6IP1, EBAG9, MAGOHB, NCAPD3, DUT, IFT80, MTBP, IPO11, DHTKD1, PEX3, KLHDC4, IFT25, CKS1B, CEP152, FRAT2, NPAT, KATNA1, ZNF184, CCDC14, AARS1, H2BC9, CLIC4, CCHCR1, CCDC18, WDR4, MACIR, PRPF4, HAT1, CCDC34, AK2, LSM4, CDT1, TSEN15, DBF4B, AHCTF1, AHI1, POLR1E, SIN3A, KLHL23, PPP3CB, C5orf34, PMF1, CDK1, HEATR1, HMGB2, RNF26, GTSE1, KHDRBS1, RAD21, ORC1, GATAD2A, ING1, GINS4, TOP1, DDX20, TRIM45, RFC5, RMI2, XTBD1, CENPQ, TCP1, SPC25, NUP107, NAP1L1, NEDD1, HDGF, BYSL, YEATS4, CAD, KIF2A, EXOSC9, H2AC4, ATF7IP, HNRNPH3, NCAPD2, WBP11, STMN1, EIF2AK3, NDC80, CKLF, SMC5, TP53INP1, DNAJC9, HMBS, HNRNPH1, LONP1, IQGAP3, SLC25A19, OPA1, METTL16, CDKN2C, FAM111B, ZW10, OXNAD1, PKP4, AMD1, VPS26C, WDHD1, PPP1R10, SPC24, FAM111A, DOLPP1, L3MBTL2, DGCR8, DZIP3, POC1A, RFC4, PIM1, SKP2, HSPE1, TONSL, BLM, SNRPA, LDLR, CTCF, UACA, FANCC, CHCHD3, ZWINT, BCL2L12, KIFC1, FAAP24, SLC16A1, RFC2, ECT2, BTG1, C4orf46, CDC25B, TUBA1C, MZT1, DCAF15, BRIX1, RSBN1, KPNB1, NEK2, SAAL1, LIN52, CENPH, HSPA8, DPYSL2, E2F2, NUFIP2, ZNF684, TCEA1, EMG1, SIVA1, NUP35, ZNF138, DEPDC1B, AFMID, SNRPD1, NUP205, GMNN, MSH2, PRC1, SSBP2, H2AX, USP1, BUB3, HMGXB4, MAD2L1, THAP12, DDX21, PPIH, NUF2, PPAN-P2RY11, CSE1L, KIF24, HAUS2, CLSPN, TIPIN, SLF1, SASS6, SGO2, RAD23B, MSH6, ZNF24, IQCB1, FAM161A, FBXL20, CDCA7L, H3C12, TMEM209, NUP85, EXOC4, DTYMK, CCNB1, RASSF1, CDC25A, KNTC1, FUS, TEDC1, GAS2L3, POLE3, NOP58, PRR11, MRPL17, G2E3, HMMR, SHMT2, HMGB3, USP37, MRE11, CENPL, NUCKS1, ATF2, ATAD3A, LDAH, H3C7, XRCC2, SLF2, ZMYND19, CDC7, NCAPH2, PTTG1, POC5, HSPA9, RANBP1, CKAP2, BRD8, TCOF1, ACP1, GPR19, RAPGEF6, WRN, LSM3, SMC6, CIT, NAA15, PALB2, IFRD1, ATF4, SKA2, MARCKS, GTF3C2, RNF2, NRGN, CDKN2D, HLTF, TNPO2, NASP, PSMC3IP, UTP15, SRSF10, CEP20, H2AZ2, FANCM, TPX2, NCOA5, RAB8A, BARD1, EWSR1, C18orf54, BMPR1A, SS18, RRM2, GABPB1, TAF5, H2AC13, MYC, FEN1, DBF4, PRIM1, CDCA4, SLFN11, MRTO4, XRCC3, SSRP1, NAPEPLD, BIRC6, H4C13, RDM1, MRPL3, HCFC1, TCTN2, KPNA3, ZNF551, KIF20A, NSMCE4A, LRRCC1, CDC6, BRIP1, RAD54L, THRAP3, H2AC17, DCPS, CENPA, WDR62, NUP58, KIF20B, TOP3A, NFATC2IP, METTL4, CENPO, GPSM2, NOC3L, OIP5, GABPB2, FAF1, ATAD5, RCC1, ERI1, CKAP5, XRCC4, XRCC1, MXD3, HAUS8, RAD23A, MIS18BP1, SMC4, CDCA2, NTAQ1, NUP62, SLC25A40, NUDT1, ZWILCH, JUND, METTL2B, ZMYM1, MCM5, NOTCH2, KIF18A, PRKDC, CDR2, CHAF1A, SERTAD3, DSCC1, SMCHD1, TRIM37, RAD18, AGPAT5, NF2, BUB1, RFC1, DCLRE1C, DDX46, CHEK1, MCM2, GADD45A, SLC3A2, SP1, H4C1, H3C8, TOR1AIP1, TMEM97, TTLL4, CENPN, ARRB2, ARHGAP11A, THOC1, PTGES3, DCAF16, SCLT1, HNRNPD, FANCI, WDR46, KIF15, RHEB, TMEM109, KPNA2, SRRM1, H2AC21, ZNF146, ORC3, NUSAP1, CPAP, ZNF518A, CDC42EP4, TMPO, CEP57L1, MRPS18B, UHRF1, MCM6, MELK, EAF2, TXNDC12, LRRC45, RAD51AP1, TOP2A, CENPW, EME1, FASTKD4, GINS1, FIGN, SMARCC1, CDKN3, SENP1, SPAG9, SMC2, RNASEH2A, HSP90AA1, GPD2, NUDCD2, KDM1A, UBR7, FKBP5, RMI1, GRK6, MIIP, CBX3, TOMM40, PTBP2, DHX15, TMEM138, CFLAR, STIP1, H2AC15, TROAP, C2orf69, DLGAP5, LMNB1, CDCA5, H2AZ1, HNRNPA3, CCNF, NIPBL, STAT1, CENPP, GGCT, CDK2, EXOSC5, HMGN2, IFIH1, ATAD2, FANCB, POLE2, FBXO4, NEMP1, ASXL1, ZNF473, DR1, TTF2

Column: 41467_2022_28569_MOESM10_ESM.xlsx-Supplementary_Table_7-Supplementary_Table_7_E2F_target_genes
Caption: coinfection, that could prevent quiescence and promote cell proliferation, which is corroborated by increased Ki6**7**  Supplementary Data 7
Genes (742): ATXN3, GRIN2A, CLSPN, GAPDH, TMPO, EGR3, NR4A3, NEUROD2, CA2, ATF5, APPL1, ENHO, PRDM16, DDX17, RPS19, RTF1, DAXX, SMARCA1, TRIB1, E2F8, SP1, HS6ST3, ZMYM2, RAVER1, PTCHD1, SHROOM2, PSMD2, KIF4A, SASS6, KLHL11, CCDC107, DNAI4, STAG3, PPP1R8, KLF10, PPP1CC, H2AC12, FAM120C, MAPK6, CDK1, PODN, ZNF521, CDC25A, TFAP4, GABPB2, SLC39A9, CBX4, MARCKS, SP2, STXBP1, RECK, AK2, ITGA1, NCAM1, GPBP1, MYC, ODAD3, PRIM1, JPH1, E2F1, ANAPC10, RAB2A, ESPL1, SLC25A1, SH3KBP1, ZCWPW1, GNB2, KCNA6, RPS6KA3, ROR1, DNAJC9, MTF2, SLC30A3, E2F7, DHH, TMUB2, RAD51, RALY, CAND1, PEG3, ZNF503, SMC3, EPHB1, DUSP7, MCM8, GPC2, FBXO5, PTPRU, ZBTB49, ATP1B4, ACTN3, RSF1, PHF12, CENPB, ERBIN, SHKBP1, YWHAQ, IL4I1, INTS9, ARHGEF12, IMPDH2, AMD1, MECOM, TRIM47, CGGBP1, FANCC, POLD1, HNRNPA3, SLC6A4, H1-3, ZNF367, PIK3R3, SSTR1, ORC1, ATM, OBI1, KLF4, FAU, PHF13, CSRNP1, YPEL5, FBXL20, CDK6, BTBD10, TMEM25, ARHGEF19, EIF3K, ASPNAT, ADAMTS2, GPS2, MYH10, EMSY, SEZ6, UNC13B, DNAJC11, MCM6, DUSP6, IRX3, HNRNPD, MSX1, NUTF2, JUNB, CTPS2, SIK2, MRC2, ARRB2, RAD23A, CDX1, POLR1D, GABRB3, SNPH, CTDSPL2, ING3, CALM2, XK, ETV4, C6orf89, PAN2, NEGR1, GPD1L, PHC1, CHTF18, KCND3, ELAVL4, NUP153, LRP8, ST3GAL5, DNAJC5G, ZNF362, SLC38A1, PCNA, SREK1, SMG1, SLC38A2, MSH5, ALDH6A1, EHBP1, NR2E1, SKP2, SALL1, CTDSP1, PCLAF, SMC6, ITPKA, XPR1, LRTOMT, RAB11B, MCM2, ATAD5, MAPT, AP1S1, KBTBD6, POU4F1, TMEM108, H2AZ1, WEE1, PRRT2, CIT, VEGFB, KIAA1143, EZH2, TLE3, FGF13, SYNCRIP, ZEB2, CNOT3, TUG1, TOPBP1, SMC2, APLN, OSBPL7, UBR5, ELAVL2, UHRF2, RELT, SATB1, ONECUT1, SRSF7, KMT5A, ATAD2, TLE4, SPRED2, ZCCHC8, FKBP2, MELK, SRSF2, CASP8AP2, PRMT1, DPYSL2, GSPT1, RBBP6, S1PR2, NTN1, PRPS2, OLFML3, FOSL2, TRIM39, NHLRC2, LYAR, NFATC2IP, CHRM4, KCNS2, NSD3, EPHB2, CDKN1B, TMEM143, RBL1, NOL4, FIZ1, HOXA11, GRIA4, FUT8, KCNH5, GON7, LASP1, TSLIG1, PKMYT1, GRIK2, SIX5, RB1CC1, MCMBP, PATZ1, ZNF827, PCSK1, MAP3K13, CCDC150, ADAMTSL3, PDZD11, KY, HOXA13, EFNA5, RPA2, FAF1, USP37, MRPL49, MIER1, PUF60, ARHGAP6, DOLK, AXIN2, DNMT1, MEIS2, MAP4K1, SENP3, TMEM150A, WASF2, PRKCSH, P2RY2, NUP155, PPIG, NDUFA11, UGGT1, RET, NRK, CPNE5, VAMP3, FANCG, RPS20, TTC17, ZNF318, ATRX, TRA2B, CDK9, PIK3CD, KPNB1, ZFP36L2, SYT11, CORT, FOSL1, STK35, SNX13, PCDH10, OTUD7B, PNMA3, ANKHD1, SLC38A3, SPHK2, MCM3, NUMA1, UFD1, MGAT2, ASXL2, POLD3, HMGA1, SEMA5A, PPP2R5E, SMC1A, WBP2NL, DGCR8, PPP2R1A, PRPF38B, RPS6KA5, FZD1, MCM7, ELK3, STAG1, SLC6A5, NCOA6, AP4M1, YBX2, HMGN2, KLF13, ZFAND2B, ZDHHC24, ZBTB12, SNRPD1, PRRC2C, CCNT1, LNX2, SSU72, PELO, ZNF565, ARPC1A, FKBP5, ILF3, RBPJ, GPAT2, EN1, HNRNPA2B1, PPM1D, CBARP, CADM1, CHD4, CACNA1G, ID3, ANKRD13D, SHMT1, OVOL2, LIF, SLBP, KIAA0825, SUV39H1, NIPBL, RIBC1, PPRC1, ZMYM4, SYNPO, INTS7, NRP2, TRIM27, SRSF1, STMN1, KCNA1, PIAS1, PHOX2B, OSBPL9, SLITRK5, ARHGAP36, CDK2AP1, TBX3, ZSWIM9, BRME1, DIO3, NPAT, PAPOLG, SDHAF2, H4C1, LUC7L3, TRPS1, ZNF653, ERG, ITGA3, RNF207, GLRA3, ERH, TNPO2, NCBP1, PHF21A, GPRC5B, NELL2, KRCC1, PLK4, SLC9A7, CDH2, AGFG2, ABCE1, OGDH, HOXA7, PHF5A, RASD2, PCSK4, ABCF2, PBRM1, YPEL4, DDX42, ZIM2, YTHDC1, ZNF513, DDB2, RBFOX1, DLST, RMI2, LUC7L2, SPOCK2, ZDHHC17, SUMO1, DCLK1, E2F3, CDC20B, KBTBD7, SLITRK3, RELN, RBBP4, BRMS1L, EPC1, KPNA6, CDC5L, ANKRD13A, CTNND2, SIN3A, ARHGAP11A, AP1S2, BMP7, EIF4B, SSR4, RFC1, ABI2, TNPO3, RNF121, GCH1, GEN1, MSH2, NR6A1, KCNB2, ATXN1, TRIM3, MAML1, CNOT9, ITPR1, EIF4G1, NFYC, LIG1, NR4A2, ZEB1, VAX1, ARPC5L, HOXC10, CTCF, SLITRK4, LMBR1L, TCP1, ADAMTS9, BARHL1, SSBP3, CAMK2N2, FMO4, SOAT1, CRLS1, SATB2, NASP, CHGB, BORA, ZNF687, SGF29, RBBP7, FGF11, NRG2, TFRC, NKX6-2, ACBD6, TRIM28, MCM4, ECE1, ARID4A, CDKN1C, GGA1, MAP1A, RTBDN, ZBTB4, MRPL40, PCDH7, H2BC12, ATE1, FLI1, TJAP1, BMAL1, BMP2, GPN3, HCN3, MTSS1, ABCB9, ARX, ISL1, ZNRF1, PCYT2, MLLT6, PELP1, NRGN, TENT5B, HAPSTR1, UXT, CLTA, FHOD1, ERF, PRKACA, ZNF524, BAG6, IER5L, PPP1R9B, PAQR4, CDT1, IPO9, SERBP1, ADAM23, CELF4, NUFIP2, TRIR, TSTD2, CCNT2, CXXC1, RHD, LCOR, HR, TPK1, ENPP1, MAML3, UBA1, NUCLEOLIN, EIF4A1, PIM1, DBR1, RNF167, TAOK3, CDC45, USP49, FXR2, CBX3, ATF7, SLC16A2, ACO2, UNG, USP1, MEPCE, MAT2A, BRPF1, ATP5MC2, CPSF7, EIF1AX, SYNGR4, FCF1, MEIS1, CADM2, KDM3A, PPP1CA, H3C1, PHF23, TRMT6, SPTSSB, LGALS1, ZNF644, GATA3, SLC25A28, PTMA, SLC12A5, KLF5, TNF, HSBP1, GTF2A1, ANKHD1-EIF4EBP3, POLA1, CALM1, SLC25A11, REPS2, VCAN, CYTH2, KNTC1, LRP1, KIF15, DMD, SLC25A14, GADD45B, FHIP1B, RSRC2, RRM2, HIRA, POU2F1, GRIK1, THAP8, TIGAR, PCIF1, IPO7, HMGXB4, SIK1, SMAD6, DHX40, RPL18, SEMA6A, PIK3R4, PKN2, CASP2, TREX2, SLC9A5, TRPM7, YTHDF2, TOP1, ELMO2, MSI1, NOP10, HMBS, TLK2, OGFOD2, EIF5A, TCF15, NR3C2, HNRNPA1, NOLC1, POMZP3, FANCD2, SLC25A3, ZBTB25, GNG4, UBR7, TPM1, NPR3, GMNN, MDGA1, EIF1AY, IDH3G, HMGA2, FOXO3, NONO, APH1A, THAP11, NECTIN1, HS6ST2, TRIML2, DCTPP1, HNRNPR, SPTB, NFYA, RND2, AHCTF1, HOXA9, PELI2, APOE, LHX5, RASAL2, MAZ, DCLRE1A, SP3, PRKDC, HMGB1, GATA1, PLAGL1, PDS5B, STAG2, TRMT2A, USP2, DCK, LTAP1, RHCE, RANBP1, LHX2, DLG3, SLCO3A1, POLE4, DDX50, TPBG, PAX6, MAP3K7, PRPF38A, TIPIN, CLPTM1, POLE2, ADCY8, CBX5, EDEM1, POLA2, SYT6, FGF9, PRP4K, MXD3, EED, POLR1G, UBE2D3, MRPL18, WDR62, EIF5, GINS3, TYRO3, SLC35D1, NR2F2, HMBOX1, TBX6, CDCA7, NUP62, HNRNPUL1, KCND2, POLR2A, BRAF, DMRT1, LMX1B, STT3B, H2AZ2, HOXB9, FBXO9, LYL1, ASCL1, UCHL1, CDC6, PRPS1, IRF2BP1

Column: 41467_2022_28569_MOESM5_ESM.xlsx-2D-Supplementary_Table_2_Genes_representing_different_groups_of_the_Venn_diagram_in_2D_stem_cells
Caption: hCEcto and hCEcto E6E7 cells were infected with C. trachomatis for 48 h in **2**  Supplementary Data 2
Genes (677): SPIDR, PM20D2, CENPV, POLD3, IRAK3, C1QTNF4, CNNM1, IFI44, MAJIN, HNMT, DDX59, PABPC1L, TUBGCP3, CALML4, PALB2, DENND1C, COCH, KRT40, ITPRIPL1, CEP57, ORAI1, EMC9, CTH, CGAS, TERF2, TJAP1, SMC4, API5, XPOT, ANAPC1, NRM, TUBE1, TMEM156, CNOT9, SPAG1, FKBP10, CDKN2C, PTPN9, TXNDC16, MIS18BP1, STAMBP, PLEKHM3, FOSL1, SUGP1, DHX9, CEP72, APOA1, LCK, ALDH1L2, ESPL1, PTGER1, ARHGEF39, CNTLN, RBM15, ZNF711, OSBPL6, TGM1, RASSF1, SKA2, FAM107B, IL12RB2, PMAIP1, ARL5B, PRG2, LOC389831, MAST2, MAPK6, SLC16A14, TONSL, DDX39A, KRT34, ZNF22, DNMT3A, CPEB3, MDC1, USP37, MPV17L, NCAPH2, OGG1, NUP62CL, TRMT11, UBR7, SLC27A2, GIPC2, TMEM243, CPVL, MSH6, FMO3, PCGF6, TADA2A, SNAI1, IL15RA, GPT2, ABHD18, C2orf15, RASGRF1, MCM7, LRMDA, KLHL30, LOXL3, FADS1, STC2, ALKBH1, SIX4, METTL4, GAS2L3, PTPN18, DCLRE1B, TWIST2, SP4, TEX19, ST3GAL4, PROSER2, CPSF4, PRKDC, ZNF789, GFPT1, SERTAD4, CDC6, HORMAD1, INPP5F, MCFD2, BOLA1, PAK6, PLEKHG4, ZNF214, SNRPA, ARG2, ZNF232, CIDEB, UGT8, TM4SF19, PHOSPHO2-KLHL23, KNSTRN, GLB1L, TBC1D8, APOC1, CCDC14, FAAP24, PRTFDC1, MASTL, NSD2, EFS, PRR22, RAD54B, FOXJ2, SOCS2, NPM2, USP3, FBXO17, LYPD6B, HUS1B, ARHGEF26, MME, VRK2, CCR10, ECT2, UHRF2, ARID1A, TGFBR3L, ATOH8, ARHGAP19, MFHAS1, SLC18B1, FGF2, POLD1, LHX6, DNAJC15, ZNF318, C10orf95, C7orf57, SLC7A11, GALNT12, UTP6, ZNF530, SMC3, MILR1, NEDD4, RAD21, KCNG3, HOXB7, PASK, ZNF257, REC8, DDX43, RIMKLB, SIRT1, H1-10, G2E3, PAX9, SPDYA, CENPU, POLR3C, RAPH1, C17orf75, SYCP2, ROR2, FANCB, ZDHHC6, ZNF311, PARVB, XRCC1, IRAK1, DVL2, MTRR, KLHL7, TOMM70, FOXF2, KCTD15, LIN54, EIF4EBP1, SCML2, ZNF300, APC2, GULP1, KDM2B, NEK3, HNRNPF, TIGD7, HMSD, LRRC61, FOXE3, USP11, KLHL35, TOP3A, TRIB3, DNMT3B, C4orf36, ARHGEF19, DNAJC9, RUNX2, WDR33, SNX32, PHLPP1, DDIT4, TESMIN, SPAG4, RCC1, CLMN, ANKLE1, ASB1, BRCA2, CNTRL, RIPPLY2, KNTC1, CCDC80, FAM111A, APBB2, MRPS30, WNK2, KHK, PARD6A, CCL28, CDC42EP1, ZHX2, CAND2, INTS7, TAF1A, NEMP1, KHDC1, SCARA3, CD247, ATF4, DDX11, SLC16A10, RNF138, XKR9, CENPI, REPIN1, CLGN, ARL6IP6, ZNF541, CFAP119, CDKN1B, DLX6, MAML1, HOXA4, LMCD1, ETS1, CBX3, CEP152, FOXQ1, PNMA6A, ST8SIA4, AIFM2, FAM81A, KLHL23, IQCC, SLC7A7, SLF1, INPP4A, PIK3CB, HAUS5, ARTN, ARHGAP11B, INTS4, NUP85, RYR1, PKIB, SMIM10, SOHLH2, CCDC15, MANEAL, RCSD1, SLC25A40, FIGNL1, RIF1, CYP7B1, CSPG5, PRKCE, HNRNPH3, TDRD9, MCUB, NUPR1, SRGAP2C, PID1, RNF20, PKN3, TMSB15A, STIL, HSD17B6, KCNS1, TOPBP1, RNF41, FGG, NEURL2, C5orf22, RCOR3, TRAPPC11, TRMT2B, LONRF3, CHDH, HNRNPR, CDCA4, LIPE, TEAD4, ITFG2, NCOA7, PLSCR4, LCP1, ZIK1, PHF14, DYDC2, ILKAP, TIMP4, TCF7, SCML1, NWD2, KLF11, HBQ1, KMT5B, ASAP1, TRIM44, TXK, TEDC1, S100PBP, GNB4, GPAT2, PACSIN1, NRGN, MED22, CEP120, LRRC34, ACOT4, NINJ2, KPNA2, CLSPN, FAM167A, KRABD4, POC5, BPTF, UCHL1, RAB3GAP2, CDKN2A, MSH5, RAB34, AZI2, PINLYP, DNALI1, NUP210, HMGA1, STRIP2, PTCHD3, ANP32B, ZSCAN16, EDRF1, BRIP1, HLA-DQB1, ZCCHC8, BATF, SAPCD1, GK, RFWD3, CDH4, NRSN2, TNNC2, CCDC28B, NUP88, MYO19, STEAP1B, ITPKA, PBX3, ZNF512, SYNGR3, MPP2, CARS1, C18orf54, GPRIN1, CCSAP, SIX1, PGCKA1, NUP160, CGREF1, NSUN7, STEAP1, STAG1, HOXB6, HYCC1, PARP2, RPGRIP1, PAN2, HERC5, GPC3, TTC31, GRIN2D, DACT2, FBXO43, HPSE, SHLD2, YBX2, KANSL2, FMR1, GATA6, DRC11, SLC43A3, MTARC2, SNRPB, HSPA2, ZNF367, DSN1, OTUD4, ZBTB26, SACS, KAT7, DNA2, ZNF227, TNFSF11, TMEM268, ABHD12B, EML5, DHRS13, MEIOB, SLC25A35, WDR76, NAGA, MCMDC2, ASB2, POGLUT3, NUP58, TLE2, DCLRE1A, DLC1, ZC3HAV1, RNF212, FAM76B, DYNC2I2, UPF3B, APOLD1, CHAC1, DDX60, ELOVL3, HOXB2, NRIP3, NR2C2AP, VGF, FANCG, MB21D2, CBS, ARPP19, ZFP42, RFXAP, KIF2A, FAM24B, KLHL5, MYEF2, NIBAN1, SPRED2, REM2, CASP8AP2, IFIT2, LRRC10B, NPNT, SHMT2, ENHO, SLC16A8, GLB1L2, DHDH, CBX4, ZNF519, HMCES, TIGD3, GRIN2C, ZCCHC3, CCDC150, SLF2, PROCA1, KANK2, MAP1LC3B, CDC23, COQ10A, VEZF1, E2F2, SYNM, PELI2, SLC10A4, HHEX, TDRKH, TFDP1, GPX7, YARS1, SMC1B, SIX2, MLLT6, CUZD1, SLFN13, TFAM, MT1H, LTBP3, FNDC10, SMCHD1, CH25H, RGS5, WARS1, RAB23, CCN6, GAREM2, FAM161A, TCIM, HES6, MTFP1, CPNE2, SLC6A11, DONSON, RHEBL1, EID3, ASPM, SLC16A6, KRT86, KCTD14, NPAT, RAB28, LRRC8B, TMSB15B, FZD9, TRIM45, HOOK1, SSH1, FAM111B, SCAF11, POPDC3, C8orf88, KCNS3, PODXL2, PPP1R36, GK3, KCNK5, RCOR2, GKN1, SASS6, KLK1, IFI16, ARHGAP4, TRIM50, RELL1, NT5DC2, C17orf100, TNFRSF8, POPDC1, DDX25, HES7, TP53I11, GRB14, PLCB2, PATL1, FBLL1, RAB26, MAP2K1, WWP2, TMEM209, MAP3K20, GALM, SH2B3, XRCC2, HSF2BP, LRRC37A3, BEND6, MKS1, ZNF114, SYNJ1, DHTKD1, FAM184A, XPO5, RAD1, GOLT1A, SYCE2, HS6ST2, CABLES2, MESP1, EZH2, FANCC, HECTD2, CKAP5, SAPCD2, CD6, MTSS2, LIN52, FUCA2, LYPD6, SLBP, SMAD9, BAIAP2L2, TNS1, CCDC169, PAXBP1, TET3, PRELID3A, TRMT10B, DCAF12, GUCA1B, FBLN1, OASL, SIAH1, SCLT1, TASOR, FHIT, BARD1, JOSD1, PRELID2, CRTC3, FANCL, ADM2, TLX2, ZFP69B, RFC1, HROB, ZGRF1, DNTTIP1, WDSUB1, TMEM255A, PARP16, KCNA7, ANKRD13B, MLH3, C2CD4D, NOS1AP, SH2D2A, C5, GIT2, UPP1, ZNF783, CHM, ENKD1, MALT1, CTCF, IQCB1, XK, SCAPER, CELSR3, CYP1A2, PPP4R4, PKN1, RYBP, RABL6, P4HTM, ERVMER34-1, MGA, ZNF623
